Gene lists read by software from the paper's tables and supplementary files (Rummagene). Names were converted to human gene symbols, whatever the organism studied; row order is not kept.

Genes (56): CMTR2, PGM2, ANGEL1, KLRK1, ZZEF1, WSCD2, THBS4, PEX5L, FAM131A, VPS13A, SPANXN3, FRG2, PIWIL1, DDX25, UBE2D2, DERA, ATP10A, TEX15, SIRPD, UBE3D, SH2D4A, TMEM87A, RNF138, TECPR2, SCIN, SPHK1, EOMES, AHCYL1, ANKRD34A, GDF3, ZBTB7C, NMRK2, LGI2, CAVIN2, HNRNPAB, THYN1, GMEB1, HSPA4, MTMR11, PMS1, DCPH1, WDR62, MINK1, SLC39A14, HYAL1, HOMER1, C1orf54, HTRA1, KCTD15, DEFB103B, TCEA3, IFI6, CDCA2, SPOCK1, TBX2, FGD3
Column: NIHMS629713-supplement-Supllementary_information_2.xlsx-S_Table_6-Copy_Number-Unnamed_119
Caption: matched normal material from 230 previously untreated lung adenocarcinoma patients who provided informed consent (**Supplementary Table 1**)

Genes (55): MLIP, HNRNPH1, SKA1, PSAP, UHRF1, C20orf141, TIMP2, ZFAND2A, NUDC, ING4, SCAMP1, HYAL3, DDX25, CENPN, CLSTN3, PGCKA1, H2AC21, PGM2, GOLGA5, BIN3, IL1RAP, GEMIN4, ADGRA2, TARS2, ZDHHC14, PPP1R7, ARHGAP11B, PLEKHF1, VDAC1, UBE2B, DNAJB11, MAGEC3, WDR3, CABP1, SART3, AGTPBP1, RPAP1, TCIM, ERC1, SRP19, ZDHHC19, ZFP82, PPP1R13B, CUL3, NTM, ESCO2, MLLT11, PDLIM2, GJD2, GABRD, ELOA, TMX3, SLC25A51, HSPA9, CACNA1G
Column: NIHMS629713-supplement-Supllementary_information_2.xlsx-S_Table_6-Copy_Number-Unnamed_120
Caption: matched normal material from 230 previously untreated lung adenocarcinoma patients who provided informed consent (**Supplementary Table 1**)

Genes (54): LRRC15, PASD1, PSD, DGKD, GALE, UBE2D2, SMG6, TAF7, MRAP2, HRH2, SNX27, BICD2, DDX47, NDST1, ADGB, PROKR2, KNTC1, RBM42, COX19, MTUS1, CDON, FBXO16, H3C15, C2CD5, PGCKA1, NCOR2, DPH6, CSMD1, IL5RA, MAN1A2, SOCS3, TK1, MED6, FGF20, SLC27A3, DCUN1D1, PABIR1, GABARAPL1, TBC1D19, WNT8A, TEX15, NTM, TNFRSF1B, CARTPT, MASP2, DICER1, SLC39A3, CGGBP1, DYM, PSMD1, MED31, CFAP53, STARD9, CMC2
Column: NIHMS629713-supplement-Supllementary_information_2.xlsx-S_Table_6-Copy_Number-Unnamed_121
Caption: matched normal material from 230 previously untreated lung adenocarcinoma patients who provided informed consent (**Supplementary Table 1**)

Genes (54): STK16, FAM43A, DERL2, SLX4IP, TRIM25, PTH2R, SRSF10, DOK6, SIDT2, VDAC1, MTUS1, TMC1, GBP1, FRMD1, IL12A, JPH3, WSCD1, TP73, ANP32E, PTEN, TBC1D19, MRPL51, KLHL24, CDON, KCNU1, LRFN3, HSD17B4, CCDC126, DKK4, MLEC, IFFO1, NCAPD2, SPAG9, XRCC4, EBF2, TRMT9B, WSCD2, TAF9, GAB3, PYGO1, CD209, TDRKH, SNCAIP, GPHN, ADAM30, CCDC32, CADPS, RWDD2A, ZCCHC2, HTR1A, TTC9, TDRD7, VPS18, PI4K2B
Column: NIHMS629713-supplement-Supllementary_information_2.xlsx-S_Table_6-Copy_Number-Unnamed_122
Caption: matched normal material from 230 previously untreated lung adenocarcinoma patients who provided informed consent (**Supplementary Table 1**)

Genes (54): KRTAP13-4, CLEC2B, UTS2, NECAP1, PNCK, SQOR, TMEM207, GLOD4, VEZF1, TNFRSF4, KLHL32, SIDT2, GIT2, SLC44A1, KLF7, PTMA, FLRT2, TRMT9B, CD160, R3HCC1, PI4K2B, BLOC1S4, VAT1L, FHIP2B, TRAPPC4, BLOC1S6, PTPRE, LSM1, SKIC3, SART3, GLCCI1, MTMR4, GBP2, IMPDH2, IGFLR1, HSPA4, WNT8A, CARNMT1, VTI1B, RNF125, CLEC1B, TBCA, KNSTRN, ZNF875, HORMAD1, ANGPTL4, HTR4, CTDNEP1, ST8SIA4, RNF152, CCAR2, C20orf96, HYAL2, PIGX
Column: NIHMS629713-supplement-Supllementary_information_2.xlsx-S_Table_6-Copy_Number-Unnamed_123
Caption: matched normal material from 230 previously untreated lung adenocarcinoma patients who provided informed consent (**Supplementary Table 1**)

Genes (53): ZNF181, TBCCD1, REEP5, ADAMDEC1, BLOC1S4, C9orf57, KNTC1, PTPRN, STK32B, POTED, CGAS, BMF, LINGO4, TRAPPC4, SIPA1L1, POLR3GL, DDX20, ZFP92, MEAK7, CCNP, SPA17, ZFYVE16, CDK20, ZNF106, MTMR9, GREM1, YBX2, RTP1, CLEC4E, FBLN5, GBP3, CELF3, TCF7, ZSCAN20, ADAM23, SUCLG2, XRCC4, ALDH18A1, DNM1L, RCAN3, PLEKHA2, LGI3, MACROD2, NUAK1, HSPA9, CCAR2, IRAK2, SLC16A6, PIK3R5, COIL, IK, MOCOS, CLEC1A
Column: NIHMS629713-supplement-Supllementary_information_2.xlsx-S_Table_6-Copy_Number-Unnamed_124
Caption: matched normal material from 230 previously untreated lung adenocarcinoma patients who provided informed consent (**Supplementary Table 1**)

Genes (52): ELP5, CSAG1, AKAP1, MLEC, RBM19, ZBTB17, SLC16A5, PHOSPHO2-KLHL23, PMF1, HESX1, DCAF4, RBP3, IL3, NDST1, CD320, C1RL, SRXN1, ST8SIA4, LCE3D, PJA2, ZNF260, KRTAP7-1, NRP2, RPRD1A, TTC14, HMBOX1, CCDC170, FXYD6, MTF2, SH2D4A, C9orf85, NR2F1, GPR146, RIPPLY2, CEMIP2, WFDC1, GFI1, CNOT7, SERF1A, FOXB1, LCE2A, SPA17, ANKFY1, STK32B, CHRNA9, GALNT8, P3H2, ITGA9, DYNAP, AFG2B, BATF, ABCC9
Column: NIHMS629713-supplement-Supllementary_information_2.xlsx-S_Table_6-Copy_Number-Unnamed_125
Caption: matched normal material from 230 previously untreated lung adenocarcinoma patients who provided informed consent (**Supplementary Table 1**)

Genes (54): GPR162, GIT2, BOD1L2, BSN, YAF2, LCE2C, CHST14, VSTM2B, NTNG1, INPP5K, C19orf12, PDF, HTR1A, LYAR, RPUSD2, PURG, SIAE, VPS45, KRTAP8-1, TMEM245, SLC16A3, KIF26A, IRAK1BP1, SPMAP2, GJA4, MB21D2, SIVA1, PDLIM2, CHAC1, FMR1NB, ITGB5, IL4, CFAP95, SHPK, MYCT1, MALSU1, RBP4, KLRF1, SLC30A2, ZNF532, ABCF3, MCPH1, DDX46, PGLYRP3, RNF10, CFLAR, FXYD6, RPE, REEP5, CHRNA9, EPX, BANF2, TGFBI, NME5
Column: NIHMS629713-supplement-Supllementary_information_2.xlsx-S_Table_6-Copy_Number-Unnamed_126
Caption: matched normal material from 230 previously untreated lung adenocarcinoma patients who provided informed consent (**Supplementary Table 1**)

Genes (55): PADI2, NR1H4, C11orf71, ZBTB7A, SIGLEC15, PIMREG, TUBGCP5, LSG1, HTR4, LYAR, RPL37A, PER2, KRTAP11-1, THBS4, SIAE, FRRS1L, ITIH1, RET, XXYLT1, LPCAT3, WDR87, ULBP2, EBF2, ZNF850, LIMD1, LUZP1, KATNBL1, EDIL3, WDR47, DEFB127, PPP1R3B, MICU3, SERF1A, WBP11, LCE2D, SYNGR2, ENC1, TUBGCP4, NUAK1, B3GAT2, IL5, PTPDC1, AIPL1, N4BP2, ELP2, KHDC4, GJA5, AXIN2, LYSET, MTHFSD, SPMIP4, SLCO1B3, CSMD1, GOLGA7, NPC2
Column: NIHMS629713-supplement-Supllementary_information_2.xlsx-S_Table_6-Copy_Number-Unnamed_127
Caption: matched normal material from 230 previously untreated lung adenocarcinoma patients who provided informed consent (**Supplementary Table 1**)

Genes (54): C11orf71, SDHAF4, TGM7, RBM19, RGR, DBNDD1, FZR1, CERT1, UBE2B, XAF1, SPOP, AP3B1, KIRREL2, IL6ST, N4BP2, SH2B3, SLC2A9, THEM4, ROBO4, SCP2D1, FHIP2B, SBSN, EBF2, CLEC2D, PLEKHA5, PRDM2, PTGR3, CCDC50, HGS, SAG, LYPLA2, WDR76, PARL, ULBP1, POGZ, NME5, ZDHHC2, ITIH3, SPANXB1, KRTAP19-1, NIPSNAP3A, LCE3A, KLRG1, AHSA1, NUDT18, CDK5R2, GJA8, IMPACT, AMZ1, CLCC1, IK, CCRL2, RNF167, SCG3
Column: NIHMS629713-supplement-Supllementary_information_2.xlsx-S_Table_6-Copy_Number-Unnamed_128
Caption: matched normal material from 230 previously untreated lung adenocarcinoma patients who provided informed consent (**Supplementary Table 1**)

Genes (57): NOG, PPM1D, SLC35F2, SLC2A9, SLC35A3, CATSPER2, RAD50, DOCK5, CNOT9, ENC1, SLC25A37, SYT11, AGR3, DNALI1, ISM1, TMOD3, GABPB2, CLDN24, ROBO4, CYP46A1, BORCS6, ZNF658, COPS7A, CD109, ELAC1, ARPC3, FHIP2B, LRRC23, IL3, VMA21, UBA3, DUSP26, TRPM6, LCE3B, ATP10D, KRTAP13-2, PDLIM4, UBE2D2, PARK7, ZNF829, ITIH4, MLH3, TMEM62, PYDC2, MANSC1, SENP3, FA2H, RNF10, SIRT6, MFN1, ANKRD27, SCARA5, GJB3, SMIM21, RGS10, IL7R, SCN1A
Column: NIHMS629713-supplement-Supllementary_information_2.xlsx-S_Table_6-Copy_Number-Unnamed_129
Caption: matched normal material from 230 previously untreated lung adenocarcinoma patients who provided informed consent (**Supplementary Table 1**)

Genes (51): RPL14, LRRFIP1, GJB5, PDCD2L, PLXNC1, OR1A2, TSPOAP1, RPRD2, PDE8B, YEATS2, RAPGEF3, SCN2A, TMOD2, RAB39A, RNF38, NIPA1, LHFPL2, SCARA3, SPATA31A7, MTMR9, AP3B1, PAPOLA, DEFB129, TMEM231, IL4, ATP10D, CTRC, HMBOX1, NR1H4, IL9, RPS24, KRTAP13-3, CTAG1A, ITPR1, SEMA6D, TAS2R9, TCHHL1, PIAS4, SLC52A1, ZNF568, VDAC1, NBPF14, DGKE, PPP1R14C, NWD2, LAPTM5, LCE3C, SLC35F2, PM20D2, ZNF407, TAPBPL
Column: NIHMS629713-supplement-Supllementary_information_2.xlsx-S_Table_6-Copy_Number-Unnamed_130
Caption: matched normal material from 230 previously untreated lung adenocarcinoma patients who provided informed consent (**Supplementary Table 1**)

Genes (55): TANGO6, EIF4EBP3, SH2B3, TMEM184A, EHD4, SF3B5, MPHOSPH9, RWDD3, NXNL2, GPR132, PLA2G4E, SPG11, IL5, GCLM, PDLIM4, BTG4, IL12B, SCN3A, CWC27, TBC1D14, LSM7, SRSF12, LCE3E, WNT8A, SEC22C, MYNN, RPTN, DNAJC8, KNG1, NWD2, EMG1, CBX4, SPAG8, RGS9BP, KRTAP23-1, ACOT2, RNF168, ZMAT4, SCD, RAB39A, DUSP26, MAGOHB, TAS2R8, CNDP2, HMSD, STK17B, SMG5, CYTH1, PTP4A2, ZNF527, WRAP53, SARAF, REEP4, SIRPA, MAGEA2B
Column: NIHMS629713-supplement-Supllementary_information_2.xlsx-S_Table_6-Copy_Number-Unnamed_131
Caption: matched normal material from 230 previously untreated lung adenocarcinoma patients who provided informed consent (**Supplementary Table 1**)

Genes (54): IL6ST, H3C14, HTR3C, ARID1A, SORCS2, CCNO, EIF5A2, SKAP1, NXPE4, FAM90A1, GPR55, KHDC3L, NUGGC, ZNF607, TBC1D14, STMN4, MRM3, BTG4, PCDHGB4, IPO8, RRP9, WDR59, CLSTN1, KRTDAP, KPNA1, RSPH3, POMT2, XRCC4, ARPC3, VWDE, ATP11C, TMED10, DUOX2, PELP1, ELL3, TAS2R7, SNAPIN, PTPN22, MBD3, CELF4, STK35, CAMKK2, CXCL12, RASEF, PDE8B, HMBOX1, NHERF1, KRTAP6-1, FBXO10, KCTD9, SCN7A, GNAI3, RNF122, IL13
Column: NIHMS629713-supplement-Supllementary_information_2.xlsx-S_Table_6-Copy_Number-Unnamed_132
Caption: matched normal material from 230 previously untreated lung adenocarcinoma patients who provided informed consent (**Supplementary Table 1**)

Genes (50): NIPA2, TRIP12, MIB1, NUDT18, OSTF1, PLXNC1, CFAP206, EIF4EBP3, PRPS1L1, SOX7, PLEKHG6, COG1, RANGRF, LIX1L, RUSC1, PTPN21, TAS2R13, NSA2, MYEF2, SORCS2, KPNA4, GNAT2, SFRP5, PHGDH, ZNF790, LIPH, KLHL36, DNAH17, NSD3, KRTAP6-2, CDC23, CC2D2A, NFKBID, P3H3, MCPH1, AKR7A3, TTC12, NXPE4, IRF1, SCN9A, IL7R, LRRFIP2, TTLL2, MIER2, MCCC1, C8orf58, VPS53, ZNF268, COQ6, ST8SIA4
Column: NIHMS629713-supplement-Supllementary_information_2.xlsx-S_Table_6-Copy_Number-Unnamed_133
Caption: matched normal material from 230 previously untreated lung adenocarcinoma patients who provided informed consent (**Supplementary Table 1**)

Genes (52): FST, TRAFD1, PCDHGB4, GNB1, KIAA1328, HTR3D, STYK1, LXN, MPHOSPH9, NR0B2, PINX1, PRSS35, IL9, COXFA4L3, TAS2R10, PPP1R3B, CEP89, SPEN, CPLX4, S100A16, NUDT19, FCF1, RECQL5, DOCK5, INVS, FBXO30, CA14, TRMT10B, SLAIN2, TMCO5A, POLR1F, TTC12, CC2D2A, TIMM22, NDUFAF1, AKAP3, ISL1, LAMB2, NKAPD1, SFTPD, PCSK4, MAGI1, FBXO31, ABCC3, FAM167A, KRTAP6-3, ERG28, NCBP3, GTF3C3, REEP5, CCL20, HDAC3
Column: NIHMS629713-supplement-Supllementary_information_2.xlsx-S_Table_6-Copy_Number-Unnamed_134
Caption: matched normal material from 230 previously untreated lung adenocarcinoma patients who provided informed consent (**Supplementary Table 1**)

Genes (54): SLCO1B1, FAM120B, LCA5, RSL24D1, TSR1, CAMKK2, FOXRED1, KDM1A, NBPF14, SERF1A, PIWIL2, CCNL1, TMED2, FBXW4, IL12B, NKAPD1, ZNF382, ZNF793, TAS2R14, MMP23B, GNG5, P4HA2, SLC4A3, SHLD1, SLC35G5, ATP9B, RPSA, MBOAT4, SLAIN2, ECEL1, RNF122, VASH1, CDC23, KLHL14, FAM174C, CDIN1, ZSCAN29, GPRC5D, PGS1, SERPINA10, RGS9, SP8, STIM2, CHIA, CIART, ITGA1, SIT1, TAX1BP3, CXorf66, POLR3G, SLC51A, CYB5B, CACNA2D2, KRTAP19-2
Column: NIHMS629713-supplement-Supllementary_information_2.xlsx-S_Table_6-Copy_Number-Unnamed_135
Caption: matched normal material from 230 previously untreated lung adenocarcinoma patients who provided informed consent (**Supplementary Table 1**)

Genes (52): SLC11A1, ZBTB1, PLK2, GLRX5, ERP29, TBX4, ZNF268, MINK1, PSAT1, HJV, SFN, FBXO45, ATG12, SCN3B, ZNF566, MMP23B, LPP, RNF115, IL13, ZFYVE19, NME5, KRTAP19-3, LYSMD1, DHX33, CLEC4A, HDAC3, CMIP, FNDC1, UBE2NL, ATF7IP, SLC22A14, UVSSA, RELCH, STIM2, NUDT18, WDTC1, FAM120AOS, LRRN4, EIF4E2, SLC18A2, ELP3, ZNF703, PLAAT1, ITGA2, KHDRBS2, LTAP1, ELMOD1, PLEKHJ1, GALR2, RAD51AP1, NUSAP1, TTBK2
Column: NIHMS629713-supplement-Supllementary_information_2.xlsx-S_Table_6-Copy_Number-Unnamed_136
Caption: matched normal material from 230 previously untreated lung adenocarcinoma patients who provided informed consent (**Supplementary Table 1**)

Genes (51): GPR3, CSAG3, SPHK1, IQGAP2, HEBP1, SNW1, GEMIN4, KRTAP19-4, VPS11, SLC18A3, WDR19, ITK, EMC1, LRP11, EMC4, ALKBH6, P4HA2, TTI2, UVSSA, SLC22A13, HRNR, ENC1, DOCK5, LSAMP, UBQLN1, EPG5, CDT1, DEFB125, H2AJ, C6orf163, CKAP4, MRPL47, PLSCR3, NREP, CDAN1, KCNAB2, COX16, IRF1, GPSM2, CHTOP, TTLL4, THAP1, ANKRD35, JAZF1, LMTK1, TRAFD1, FOXRED1, MUC20, FRMD5, FEM1A, SP3
Column: NIHMS629713-supplement-Supllementary_information_2.xlsx-S_Table_6-Copy_Number-Unnamed_137
Caption: matched normal material from 230 previously untreated lung adenocarcinoma patients who provided informed consent (**Supplementary Table 1**)

Genes (51): INTS10, HRH4, FOXJ2, TMEM94, STAP2, LTV1, DISP2, GCN1, STRC, PCNX1, BZW1, FAM86B1, ATG12, TSPAN9, FCN3, SPTBN5, RAB11FIP1, DEFB128, MAP1LC3B, KCNMB1, KIF1B, GPX7, KRTAP19-5, BRAT1, CACNA1G, GOLT1B, WDR19, EVL, TEX12, ISL1, SLIT1, SP100, SPANXN4, FLG2, SLC4A7, TMED2, ZNF782, AP3B1, SENP5, BEND6, LCE2B, NCEH1, SEC24A, LTF, ZFYVE28, MED31, LELP1, NLGN2, SCN3B, RHPN2, SLC25A24
Column: NIHMS629713-supplement-Supllementary_information_2.xlsx-S_Table_6-Copy_Number-Unnamed_138
Caption: matched normal material from 230 previously untreated lung adenocarcinoma patients who provided informed consent (**Supplementary Table 1**)

Genes (52): ITGA1, SIRPB2, ERI1, ZFYVE28, BNIPL, TM4SF1, REEP4, CRTAM, GBA3, PMFBP1, NBPF9, KRTAP19-6, PDLIM4, CCDC25, SDHAF1, ZNF30, DCAF1, BTBD2, YARS1, IFT80, VPS11, GSKIP, EXOSC3, CTAGE1, SERAC1, DERA, H2AB2, SNCG, SOCS3, CHRFAM7A, DNTTIP2, DERL2, SLC39A1, ZBTB4, KCNN2, EIF4A3, SMN1, PLEKHM2, GRIK3, SPP2, SACK1B, NREP, HDAC4, METAP2, TTLL5, HOMER1, TTI2, CTDSPL2, STRAP, ITFG2, SDK1, ERP29
Column: NIHMS629713-supplement-Supllementary_information_2.xlsx-S_Table_6-Copy_Number-Unnamed_139
Caption: matched normal material from 230 previously untreated lung adenocarcinoma patients who provided informed consent (**Supplementary Table 1**)

Genes (49): AFAP1, KRTAP19-7, TMED5, TEX12, SUPV3L1, REPS1, ING4, ITGA2, PLPP1, H2AB1, MRC2, CINP, MYOT, SLC7A14, AKR7A2, SPRR4, MMS22L, IP6K1, KLF13, BRF2, RNF126, SPAG9, STMN4, OTUD3, CXCL16, OTUD7A, KIF2A, LMO3, GLOD4, ABHD17B, DYNLRB2, FARP2, HSBP1L1, GBA3, SDS, GAREM1, RNF115, MAP4, RASSF8, TMPRSS4, FOXK1, GSTM1, CKAP4, YIF1B, SSB, RCOR1, LONRF1, H2BC18, REEP4
Column: NIHMS629713-supplement-Supllementary_information_2.xlsx-S_Table_6-Copy_Number-Unnamed_140
Caption: matched normal material from 230 previously untreated lung adenocarcinoma patients who provided informed consent (**Supplementary Table 1**)

Genes (54): HSDL1, ESM1, TNPO1, KAZN, EPM2AIP1, AFAP1, ASB2, SYNE2, ARK2C, ITPRID2, PPIL4, FARSB, GCN1, AGPAT5, SPRED1, HELZ, ALDH4A1, HOMER1, BOLA1, MBNL1, DDX47, F8A2, RAB35, DUOX1, PDE8B, FAAP24, GOLM1, SVIL, LAMTOR2, ITK, PRR4, MMD2, CCDC102B, DPPA5, RSPO4, YBX2, KRTAP20-1, PRUNE2, CHMP7, PRMT8, SCAMP1, PPIAL4A, GSTM2, MTMR4, IFT46, CRTAM, STMN4, NAALADL2, YJU2, TM2D2, KPRP, SENP2, TRAPPC1, GUF1
Column: NIHMS629713-supplement-Supllementary_information_2.xlsx-S_Table_6-Copy_Number-Unnamed_141
Caption: matched normal material from 230 previously untreated lung adenocarcinoma patients who provided informed consent (**Supplementary Table 1**)

Genes (54): C18orf32, LCP2, TMEM252, DYNLT2B, NRG2, INTS9, STAT1, ARHGAP11B, H4C15, GUF1, KIF3A, GNB4, DAGLB, TDRD12, NCAPG, TMPRSS4, MCM2, PHB2, CAMTA1, GSTM3, ABCB6, PARP11, RBFA, RP1L1, F8A3, SOX7, MYOT, ZFYVE1, TMOD4, PACS2, MAGEL2, ANKFY1, KRTAP20-2, PDE10A, EYS, TACR2, KCNMB1, ALOXE3, HAO2, TGM6, MED13, SLC16A6, METAP2, GINS4, SNRNP35, TRMO, PGBD4, PSMD6, MRPL51, EIF4EBP3, MYDGF, EIF3I, PRDM10, CRISPLD2
Column: NIHMS629713-supplement-Supllementary_information_2.xlsx-S_Table_6-Copy_Number-Unnamed_142
Caption: matched normal material from 230 previously untreated lung adenocarcinoma patients who provided informed consent (**Supplementary Table 1**)

Genes (53): LCE4A, SMCO1, CCZ1B, NCAPG, KCNN2, SLC16A5, SRR, ZNF169, KERA, TMEM8B, CLEC1B, GSTM4, IFT46, TRANK1, ARPC2, PPIAL4G, CSGALNACT1, LECT2, ZNF461, CLDN23, ANO2, INPP5K, DLL4, CXCL14, CERS2, PLPP5, STAT4, TOM1L1, COG8, SPANXN1, KLRK1, TNIP2, DPH6, EIF4G3, RETN, MELTF, MAPDA, GREB1L, SCAMP1, ADAMTS6, DNAJC16, PCDHGB4, SYTL3, RTP4, CPSF2, SDS, ANGEL1, FAM167A, TAF5, ACP6, SMIM26, DSCAML1, KRTAP21-1
Column: NIHMS629713-supplement-Supllementary_information_2.xlsx-S_Table_6-Copy_Number-Unnamed_143
Caption: matched normal material from 230 previously untreated lung adenocarcinoma patients who provided informed consent (**Supplementary Table 1**)

Genes (54): THSD7A, TNFRSF25, PRDM10, SHC3, UBR4, HR, GLIPR1, GJB7, MITF, SLC66A2, FERRY3, SPIRE2, SLC35G5, PRDM4, KRTAP21-2, RHOBTB3, SPANXN2, GSTM5, TNIP2, TCF7L2, NBPF11, SNX7, MAGEF1, NXN, PPIAL4D, GRAMD1B, ZNF585B, MAK16, CLEC1A, CCDC32, KIF2A, VPS37A, NRG2, EXD1, TFPI, ARL4C, HAUS3, STK38L, DEFB132, LIFR, MTFR2, DLEC1, TOB1, INO80, NCLN, CDC23, SLC16A3, CRNN, KCNK10, PRXL2C, C18orf63, MACROH2A1, PIMREG, PPP1R13B
Column: NIHMS629713-supplement-Supllementary_information_2.xlsx-S_Table_6-Copy_Number-Unnamed_144
Caption: matched normal material from 230 previously untreated lung adenocarcinoma patients who provided informed consent (**Supplementary Table 1**)

Genes (49): ZEB1, ERC1, PBK, ARHGAP20, GPR108, CDCA4, KRTAP22-1, C20orf202, FHOD3, EOLA2, FERD3L, MIS12, MINDY2, GPHRB, ATP13A2, KNSTRN, CXCL14, RAB35, ZMAT3, TNPO1, SYNGR2, SFT2D1, NUDT17, TIGAR, FSIP1, TIMM50, HDAC3, TNP1, GTF2B, BOLA1, C1RL, UTS2B, XAF1, ABI2, LMNB1, NKX2-6, EXOG, ZNF469, CIT, DSCAML1, ELL2, TNFRSF14, ZNF367, HAUS3, DICER1, NANS, ALYREF, MLF1, POFUT3
Column: NIHMS629713-supplement-Supllementary_information_2.xlsx-S_Table_6-Copy_Number-Unnamed_145
Caption: matched normal material from 230 previously untreated lung adenocarcinoma patients who provided informed consent (**Supplementary Table 1**)

Genes (48): SPPL2B, MACROH2A1, SNRNP35, CCDC68, LNPEP, SHKBP1, MRPL50, BMF, RNF14, ZFYVE26, GRAMD1B, HGS, KHDC1, SUSD3, XYLB, LCP2, P4HA2, LPAR5, KLRF1, USP28, GUCA2A, RAMP1, TRIM33, MLH1, TARDBP, MFSD1, NSUN7, METTL16, NRDE2, ZBTB7B, FAM86B1, UTP4, GINM1, SLC35B1, LCE5A, SGCZ, TNS1, KRTAP20-3, HTR3E, GABARAPL1, RNF111, SV2C, ZNF395, PWP1, BORCS6, RHOV, TECTB, TNFRSF18
Column: NIHMS629713-supplement-Supllementary_information_2.xlsx-S_Table_6-Copy_Number-Unnamed_146
Caption: matched normal material from 230 previously untreated lung adenocarcinoma patients who provided informed consent (**Supplementary Table 1**)

Genes (50): C3orf70, DMKN, PER3, IFFO1, AICDA, SRGAP2B, DEFB103B, MAK16, DPH5, ASXL3, ATG2B, NOG, SLC29A4, SLC52A1, ZNG1E, WBP11, HSPB3, DUS3L, TTC9, FNDC3B, SPEG, DCAF7, LONRF1, ZNRF1, ZNF280D, KERA, CELA3B, EPB41L4B, LOX, CARTPT, NSUN7, PKNOX2, DEFB104A, GFRAL, RIIAD1, ARHGAP20, FSTL4, PHF23, OXSR1, MME, TFAM, FICD, LECT2, APH1A, IL22RA2, TTN, UBR1, RAD21L1, SHF, GUCA2B
Column: NIHMS629713-supplement-Supllementary_information_2.xlsx-S_Table_6-Copy_Number-Unnamed_147
Caption: matched normal material from 230 previously untreated lung adenocarcinoma patients who provided informed consent (**Supplementary Table 1**)

Genes (48): ATP13A3, PLEKHO1, TP53AIP1, MRPS27, THEM5, LPCAT4, TUBA4A, TPRG1, CNTNAP4, TAGAP, MOBP, ABCA10, FLRT2, HCRTR1, SLCO1C1, PDCD6IP, RIMKLB, POFUT3, MAP3K6, TLCD3A, CHMP7, DUOXA1, UBR7, SNCAIP, TSPOAP1, TMEM156, PADI4, ATG12, NUDT4, TRPM7, ANKRD18A, NETO1, PPIAL4A, BIN3, RSPH10B, KLHL31, KRR1, GPR88, TIAL1, LTC4S, USP28, XAB2, WRAP53, NECAP1, LIFR, NUTM2F, LANCL1, RNF14
Column: NIHMS629713-supplement-Supllementary_information_2.xlsx-S_Table_6-Copy_Number-Unnamed_148
Caption: matched normal material from 230 previously untreated lung adenocarcinoma patients who provided informed consent (**Supplementary Table 1**)

Genes (49): TEX15, LMNB1, PRDM4, NMUR1, KATNAL2, HDAC1, CCDC39, PRAG1, MARVELD3, TLL2, ZMYM4, CARTPT, FZD10, PKNOX2, VEPH1, TMEM50A, GOT1L1, CYTH1, MRM3, DIRAS2, NREP, ACP6, ABCG4, PLEKHA5, SUMO1, CD180, VPS13C, EXD2, PLEKHG3, ADAT2, SHD, CTC1, TMEM196, FAM234B, NBPF15, MAGEA9B, CWH43, SKIC3, TRMT13, FAM86B1, CD200, PPP1R14A, PLA2G4F, PARP3, TMEM156, ABCA9, FGFR1OP2, OOEP, MAMDC2
Column: NIHMS629713-supplement-Supllementary_information_2.xlsx-S_Table_6-Copy_Number-Unnamed_149
Caption: matched normal material from 230 previously untreated lung adenocarcinoma patients who provided informed consent (**Supplementary Table 1**)

Genes (49): STX12, FBXO17, CWH43, SMAD5, FRMD3, UBE2D1, ERI1, GRPEL1, LNPEP, ZNF197, SNCAIP, PEBP4, RSBN1, TCIM, MANSC1, CHST9, PCDHGA8, MCOLN1, LRRC57, TP53AIP1, VIL1, ABCA8, STEAP1B, MST1, ZMYM6, CLEC4E, MLXIP, SIPA1L1, PPP1R14D, VRTN, VPS53, GPHRA, MTSS2, STK25, CHST14, CLEC7A, ZBTB48, OPN1MW2, TBL1XR1, GPHRB, STXBP5, PITPNM3, VPS37A, ANKRD34A, PPIP5K2, CIT, ASPN, ROBO3, NHERF1
Column: NIHMS629713-supplement-Supllementary_information_2.xlsx-S_Table_6-Copy_Number-Unnamed_150
Caption: matched normal material from 230 previously untreated lung adenocarcinoma patients who provided informed consent (**Supplementary Table 1**)

Genes (48): SYNJ2BP, S1PR3, CFAP68, DHRS3, BAIAP2, COPS8, SKIC3, GALNT8, TAPBPL, PWP1, GDAP2, RPH3A, CSAG2, GOLM2, H2AC21, MAN2A1, ZBBX, LONRF1, CLIC4, OAZ3, ABCG4, UROS, MTMR10, ARHGAP33, PCDHA9, HOMER1, PPIAL4C, LOX, GRPEL1, ACSL6, MST1R, WIPF1, BCL2L14, EMC6, RBM6, DCAF4, NUTM1, PACRG, NCBP3, HMGN2, C18orf21, NKX2-6, CDCA2, WDR18, TEX10, COG1, MTUS1, MED28
Column: NIHMS629713-supplement-Supllementary_information_2.xlsx-S_Table_6-Copy_Number-Unnamed_151
Caption: matched normal material from 230 previously untreated lung adenocarcinoma patients who provided informed consent (**Supplementary Table 1**)

Genes (49): ROBO3, H3C13, WNT6, CAPN10, RASGRP4, ZNF276, ATP5PD, PLPPR1, VCL, TENT5C, MAGOHB, RILP, H3C15, RECQL5, MUC4, PCDHGA8, P2RX2, SPANXB1, SPATA31E1, KCNIP4, KRTAP26-1, MED28, TSR1, RBM5, RAET1E, JADE2, KIF26A, REXO1, ZNF770, ZFYVE16, SGCZ, LTC4S, MRO, FICD, MYOT, VAMP3, GPR162, SLC39A9, RNF26, TRMT9B, RERGL, SYF2, HMGCL, ESCO2, LRRC31, DPM3, CHMP7, TUBGCP5, MAP1B
Column: NIHMS629713-supplement-Supllementary_information_2.xlsx-S_Table_6-Copy_Number-Unnamed_152
Caption: matched normal material from 230 previously untreated lung adenocarcinoma patients who provided informed consent (**Supplementary Table 1**)

Genes (45): TLR10, RP1L1, MAP6D1, FBXO21, KCNG4, PALMD, PCDHA9, VDAC2, DHX33, OR4N4, ABITRAM, MRPS21, CFAP68, RUMY2, MYD88, MATR3, SZRD1, SP140, HMGCS2, FBXO16, SIRAL1, SNRNP40, HDHD2, SLCO1B3, KCNIP4, SCAMP1, CCAR2, RTP2, GPAT4, LYSET, SPANXA2, TEKT1, CAMSAP3, PPWD1, APPBP2, NUDT4, XRCC5, FAM90A1, MCC, NME6, PGS1, ZNF573, CD180, TGM7, PLBD1
Column: NIHMS629713-supplement-Supllementary_information_2.xlsx-S_Table_6-Copy_Number-Unnamed_153
Caption: matched normal material from 230 previously untreated lung adenocarcinoma patients who provided informed consent (**Supplementary Table 1**)

Genes (46): THEMIS2, HPCA, CTDSPL, CATSPER2, MYL3, NMRK1, SMAD5, ADAMTSL4, NLRX1, OTP, WNT8B, SETD1B, MEF2C, LDLRAP1, ZNF77, PHC3, ST6GALNAC2, DELE1, ADPRM, ZNF142, ZFYVE16, IKZF2, FGFBP2, PLEKHG6, TLR10, UNCX, ZC2HC1B, HASPIN, FLVCR2, H2AC19, WDR88, NANOG, CLEC2D, PLEK2, OSTN, SDR42E1, RNF26, NRG2, TBX4, FNBP1L, HAUS2, FZD10, ZNF397, UNC5D, CLDN23, PLEKHA2
Column: NIHMS629713-supplement-Supllementary_information_2.xlsx-S_Table_6-Copy_Number-Unnamed_154
Caption: matched normal material from 230 previously untreated lung adenocarcinoma patients who provided informed consent (**Supplementary Table 1**)

Genes (50): MYLK, TSLIG3B, CXorf51A, PHLDA1, GPATCH2L, FGFBP2, MTREX, MSANTD2, HSD3B1, KHDC1L, PDZRN4, PKD1L2, PJA2, MAP3K1, GNA13, TDRP, CACTIN, RMDN3, MATR3, S100A7A, LMTK1, STX17, SIRAL1, FASTKD2, RUMY4, STYK1, ATP13A5, COL28A1, EIF1B, CNKSR3, MAN2A1, DUSP16, CRCT1, H6PD, EID2B, XPNPEP1, BLTP3B, SH2D4A, VPS37A, ARL14, ZMYND15, FZD5, PLSCR3, FBXO2, PARD6G, SLC49A3, LETM2, CXCL14, ST7L, NIPA1
Column: NIHMS629713-supplement-Supllementary_information_2.xlsx-S_Table_6-Copy_Number-Unnamed_155
Caption: matched normal material from 230 previously untreated lung adenocarcinoma patients who provided informed consent (**Supplementary Table 1**)

Genes (50): CAMKK1, NOL8, NKX2-6, PEBP4, PLA2G4D, GPRC5D, MFAP3, PLA2G4E, ABCB5, WTIP, TMEM175, CNDP1, NCK1, ANKLE2, FBXO6, NLRX1, LINGO4, MLH3, SCG2, ISG15, MACROH2A1, KRTAP24-1, FOXD4L3, GON4L, TBKBP1, SEPTIN9, SSBP2, PIGZ, PDLIM2, TRAIP, MLXIP, ALG9, PRPF38B, ZNF22, PPP4R3A, MAP1B, COPS7A, DNAJC17, DDX46, CELF5, APOLD1, RAET1L, PASK, HSD3B2, NLGN2, HSFX2, ERICH1, DELE1, SLC49A3, RNF166
Column: NIHMS629713-supplement-Supllementary_information_2.xlsx-S_Table_6-Copy_Number-Unnamed_156
Caption: matched normal material from 230 previously untreated lung adenocarcinoma patients who provided informed consent (**Supplementary Table 1**)

Genes (45): SLC25A23, PJA2, TRIM69, MSANTD2, TAS2R9, RPAIN, WDR53, MGAT1, PLA2G2D, NDUFB4, ZBTB4, IGSF3, SGCZ, ZNF32, CDCA2, SLC35D4, RPH3A, ATF7IP, FAM221A, FZD7, GSG1, PRMT6, MNS1, C1orf56, C9orf40, TMEM175, KRTAP27-1, LCE1A, KCNH5, ABLIM2, BHMT2, PLCH2, CUX2, SPATA16, BTBD7, ZNF792, CD300C, ARIH2, EBF2, MCC, CLMP, TMEM94, EXOSC6, SLC23A1, ATG4B
Column: NIHMS629713-supplement-Supllementary_information_2.xlsx-S_Table_6-Copy_Number-Unnamed_157
Caption: matched normal material from 230 previously untreated lung adenocarcinoma patients who provided informed consent (**Supplementary Table 1**)

Genes (45): LCE1B, FSD1, TNFAIP8, NBPF11, GOLGA6L1, SLC2A12, C8orf48, SLC22A15, ABLIM2, HSPG2, RAB40B, B3GNT5, CXCL16, ZNF33A, CDCA3, HSPB6, SATB2, MOCS2, DDX46, TMEM38B, TAS2R8, FHIP2B, NOP10, P2RX2, MEF2C, EIF4A3, SERPINB12, SDC3, C16orf46, TDP1, SMIM9, NDUFB5, UNC5D, ALG9, MACC1, MSTO1, CRTAP, TMEM107, NHERF4, ESCO2, H2AJ, CARTPT, CAVIN2, WASHC4, GNPDA1
Column: NIHMS629713-supplement-Supllementary_information_2.xlsx-S_Table_6-Copy_Number-Unnamed_158
Caption: matched normal material from 230 previously untreated lung adenocarcinoma patients who provided informed consent (**Supplementary Table 1**)

Genes (48): MSH3, TRAPPC1, TMEM239, NAA38, LCE1C, HTR1D, ZNF596, SERPINB11, FOXJ2, SLC23A1, MYO5C, FBXO16, CLMP, TERB2, RNPC3, GPR132, GOLGA8G, DRC9, GOLPH3L, RFK, TMEM128, CROCC, ZNF839, FBXO21, TLK2, DEFB104A, MED13L, GPHRB, SRA1, DNAAF1, NRROS, ZNF557, RHNO1, MRC2, OBSL1, ARL6IP5, IGFBPL1, MTMR9, HSPB7, MAP3K1, NKTR, KRTAP19-8, RINL, ZNF33B, JHY, SNCAIP, TAS2R7, CUL3
Column: NIHMS629713-supplement-Supllementary_information_2.xlsx-S_Table_6-Copy_Number-Unnamed_159
Caption: matched normal material from 230 previously untreated lung adenocarcinoma patients who provided informed consent (**Supplementary Table 1**)

Genes (46): NSMCE3, MFAP3, MSX2, NIPSNAP3B, LCE1D, SETD1B, SF3B1, ELFN1, ZNF518B, C8orf48, ATP13A4, YY1AP1, NHERF4, TMEM128, NBPF15, OGG1, HELZ, SKIC3, NPRL2, ZNF37A, LRIF1, FBXO27, NRIP2, NEURL4, FOXD4L4, TAS2R13, CERS4, AHDC1, HAT1, EDIL3, SPATA2L, HTR6, PUM1, SPATA7, SIRT4, ALOXE3, PNLDC1, POMT2, ITFG2, KAT7, GNPDA1, CXorf51B, DUSP26, FAM169A, CCDC15, SEC11C
Column: NIHMS629713-supplement-Supllementary_information_2.xlsx-S_Table_6-Copy_Number-Unnamed_160
Caption: matched normal material from 230 previously untreated lung adenocarcinoma patients who provided informed consent (**Supplementary Table 1**)

Genes (46): ZNF518B, TMPRSS5, AGMO, POLG2, DNPEP, TBC1D2, FYTTD1, SPANXB1, C19orf47, ABCB9, COQ6, DGKD, CEP104, TLE6, SRA1, PRAG1, PCDHGA8, GOLGA8F, RBP5, SMPDL3B, R3HCC1, ZNF594, NKX6-3, LMO3, YLPM1, TAS2R10, KRTAP25-1, UBE2Q1, LCE1E, ID3, NAIP, CERT1, HMBOX1, CXCR6, BLTP3B, JHY, OPA1, CABLES1, MED13, MGAT1, SRR, ATOSA, CTTNBP2NL, CCDC6, SPATA33, CCDC149
Column: NIHMS629713-supplement-Supllementary_information_2.xlsx-S_Table_6-Copy_Number-Unnamed_161
Caption: matched normal material from 230 previously untreated lung adenocarcinoma patients who provided informed consent (**Supplementary Table 1**)

Paper: PMC4231481 (part 4 of 10)
